Paper: PMC3445812
Gene lists read by software from the paper's tables and supplementary files (Rummagene). Names were converted to human gene symbols, whatever the organism studied; row order is not kept.

Column: main.nxml--Target
Caption: in the purified protein. The result of the auto-phosphorylation experiments can be seen in **Table 5**  Phosphorylation state following in vitro auto-phosphorylation of protein co-expressed with λ-phosphatase. The range is the minimum and maximum number of phosphorylations observed by mass spectrometry, and the modal value is the most highly populated phosphorylation statePLK4Modal value: 1CHEK2Modal value: 0STK24
Genes (7): CHEK2, MAP2K2, MAPK13, MAPK3, MAPK8, OSR1, STK24
